Paper: PMC7117012
Gene lists read by software from the paper's tables and supplementary files (Rummagene). Names were converted to human gene symbols, whatever the organism studied; row order is not kept.

Column: main.nxml--TRAF3_interactions
Caption: of resolved structures of protein complexes can serve as templates to predict new interactions. **Table 1**  TRAF3 interactions through its TRAF-C and RING domains. All of the interactions through the same domain are competitive due to overlapping interfacesLTBRCD40BAFFRMAVSTANKLMP1cIAP1cIAP2TRADDMyD88NIKDUBAUCHL1ORF-9bvFLIPPlproOTUB1SRC
Genes (12): CD40 SRC TANK TRADD OTUB1 BIRC2 TNFRSF13C OTUD5 PDLIM7 UCHL1 MAVS LTBR
